Paper: PMC7721506
Source: Rummagene, which extracts columns of genes from supplementary tables. Genes are given as human symbols even where the study used another organism, and not in the table's order.

Column: OMCL2020-7095902.nxml--Enzyme
Caption: where it may enhance tumorigenesis [22], and prostate cancer, where it promotes apoptosis [23]. **Table 1**  Tissue distribution, function, and cancer relevance of NOX enzymesNOX1NOX2NOX3NOX4NOX5DUOX1DUOX2
Genes (7): NOX3, NOX4, DUOX1, NOX5, CYBB, DUOX2, NOX1
